Paper: PMC3664589
Gene lists read by software from the paper's tables and supplementary files (Rummagene). Names were converted to human gene symbols, whatever the organism studied; row order is not kept.

Column: 1754-6834-6-63.nxml--Properties
Caption: properties of that bond were allotted to all glucose molecules (Figure 14 and Table **3**)  Parameters of glucose molecules in an elementary fibril (corresponds to Figure14)G1G2G3G4G5G6
Genes (5): BAG6, C6orf47, CLIC1, GPANK1, PRB3
